Paper: PMC8017231
Gene lists read by software from the paper's tables and supplementary files (Rummagene). Names were converted to human gene symbols, whatever the organism studied; row order is not kept.

Column: fimmu-12-637114.nxml--Cytokine_Chemokine_pg_ml
Caption: significantly higher in Ugandan than in UK infants following stimulation of blood with ESAT6/CFP10 (**Table 3**)  Median responses to ESAT6/CFP10 in infants from Uganda and United Kingdom at 10 and 52 weeks following BCG immunizationIFN-γTNFIL-2IL-12p40IL-1αIL-1βIL-1RaIL-17AIL-5IL-13IL-10IL-8IP-10MCP-1MIP-1αMIP-1βGM-CSF
Genes (9): CCL2, IL6R, TNF, IL2, IL5, IL13, IL10, IL17A, CXCL10
